Paper: PMC12872967
Gene lists read by software from the paper's tables and supplementary files (Rummagene). Names were converted to human gene symbols, whatever the organism studied; row order is not kept.

Column: IID3-14-e70318.nxml-Table_1-Gene
Genes (27): ACACA ADAM10 APEX1 AR C5AR1 CACNA1B CCNE1 CLK4 CSNK2B CTSD DUSP3 FPR2 GLRA1 HDAC8 IDO1 ITK KDM1A METAP2 NFKB1 NR3C2 NTRK3 PRCP PSMB1 PTGS1 STING1 TLR4 TRIM24
